Paper: PMC12440175
Source: Rummagene, which extracts columns of genes from supplementary tables. Genes are given as human symbols even where the study used another organism, and not in the table's order.

Column: pone.0332747.s001.xlsx-Table_S1-S1_Table_Motor_protein-related_genes_obtained_from_the_KEGG_database
Genes (92): ACTA1 ACTA2 ACTB ACTC1 ACTG2 ACTR10 CAPZB CENPE DCTN1 DCTN2 DCTN3 DCTN4 DCTN5 DCTN6 DNAI1 DNAI2 DNAI3 DNAI4 DNAL1 DNAL4 DNMBP DYNLT1 DYNLT2 DYNLT3 DYNLT4 DYNLT5 HOOK3 KIF11 KIF12 KIF14 KIF15 KIF16B KIF17 KIF18A KIF18B KIF19 KIF22 KIF23 KIF24 KIF25 KIF27 KIF2A KIF3A KIF3B KIF3C KIF4A KIF6 KIF7 KIF9 KIFAP3 KIFC1 KIFC2 KIFC3 KLC1 MYH6 MYH7 MYH9 MYL1 MYL10 MYL11 MYL2 MYL3 MYL4 MYL5 MYL6 MYL7 MYL9 MYO10 MYO15A MYO16 MYO19 MYO5A MYO6 MYO7A MYO7B STARD9 TNNC1 TNNC2 TNNI1 TNNI2 TNNI3 TNNT1 TNNT2 TNNT3 TPM1 TPM2 TPM3 TPM4 TUBB TUBD1 TUBE1 TUBG1

Column: pone.0332747.s002.xlsx-Sheet1-S2_Table_Primer_sequences
Genes (8): ACTC1 CENPE KIF11 KIF14 KIF15 KIF18B KIFC1 KIFC2
